Paper: PMC10991009 (part 2 of 2)
Source: Rummagene, which extracts columns of genes from supplementary tables. Genes are given as human symbols even where the study used another organism, and not in the table's order.

Column: 18_2024_5204_MOESM4_ESM.xlsx-SW480_proteins-GeneSymbol
Genes (806): AAAS, AASDHPPT, ABCD3, ABCE1, ABCF1, ABLIM1, ACAD11, ACAD8, ACAD9, ACADM, ACADS, ACADSB, ACADVL, ACIN1, ACLY, ACOT4, ACOT9, ACOX2, ACOX3, ACSF3, ACSL4, ACTA2, ACTB, ACTC1, ACTL6A, ACVR1, ACYP2, ADD3, ADRM1, ADSL, AFF1, AFF4, AGL, AHCY, AHNAK, AHSG, AIFM2, AIMP2, AKAP1, AKAP11, AKAP12, AKAP13, AKAP17A, AKAP5, AKAP7, AKAP9, AKR7A2, ALAS1, ALB, ALYREF, ANKIB1, ANLN, ANTXR2, ANXA2, APC, APOBEC3B, APOBEC3C, APOBEC3D, APOBEC3G, APRT, ARF3, ARF4, ARGLU1, ARHGAP32, ARK2N, ASS1, ATAD3A, ATAD3B, ATP5F1A, ATP5F1B, ATP5F1C, ATR, ATRIP, ATRX, ATXN2, ATXN2L, AURKA, AURKB, AXIN2, AZGP1, B4GALNT1, BAG2, BAG4, BAIAP2L1, BBX, BCAP31, BCKDHA, BCKDK, BCLAF1, BDH2, BLMH, BRAF, BSPRY, BUB3, BUD13, C11orf58, C1QBP, C1orf35, C6orf132, C8orf82, C9orf78, CAD, CAMK2A, CAMK2B, CAMK2D, CAMK2G, CARM1, CASC3, CASP14, CAT, CBR4, CCDC120, CCDC137, CCDC138, CCDC87, CCDC88A, CCNC, CCNL1, CD2AP, CDC20, CDC42, CDK13, CDK3, CDK5RAP2, CDK8, CDK9, CDKN2AIP, CENPA, CEP170, CEP250, CEP350, CEP43, CEP68, CHAMP1, CHCHD3, CHD4, CIRSR, CIT, CKMT2, CMAS, CMC1, CNOT12, CNP, CORO2A, CPOX, CPSF6, CPSF7, CPT1A, CRKL, CROCC, CRY1, CRYBG3, CRYZ, CSNK1A1, CSNK1D, CSPP1, CSRP1, CSRP2, CSTA, CSTB, CSTF1, CSTF3, CTBP2, CTNNA1, CTU1, DAB2IP, DARS1, DARS2, DAZAP1, DBN1, DCAF7, DCD, DCXR, DDB2, DDX1, DDX17, DDX21, DDX24, DDX39B, DDX3X, DDX41, DDX47, DDX5, DDX54, DDX6, DECR2, DEK, DHCR24, DHRS4, DHX16, DKC1, DLD, DLST, DNAJA1, DNAJA2, DNAJB6, DNAJC10, DNAJC11, DOCK9, DPF2, DPM1, DSC1, DSG1, DSP, DSTN, DTNB, DTX2, DUSP14, DUT, DYNC1LI1, DYNLL1, DYRK1A, ECHDC1, EEF1A1, EEF1B2, EEF1G, EFNB1, EHHADH, EIF2S1, EIF2S2, EIF2S3, EIF4A1, EIF4ENIF1, EIF4G1, EIF5B, ELAVL1, ELP3, EMD, ENO1, EP400, EPM2A, EPS8L3, ERCC5, ERI3, ETHE1, EXOSC4, FAM133B, FAM168A, FARSA, FKBP8, FLCN, FLG, FLG2, FN3K, FN3KRP, FUBP3, FUS, FXR2, G3BP1, G3BP2, GALC, GAPDH, GCDH, GFPT1, GIGYF2, GLUL, GMPS, GNAS, GNB1, GNB1L, GNB2, GRB2, GRHPR, GSDMA, GSK3A, GSK3B, GSR, GSTP1, GTPBP6, H1-0, H1-10, H1-3, H1-4, H1-5, H2AX, H2BC1, HACL2, HADHB, HBD, HDAC10, HDGF, HELZ2, HERC2, HINT1, HMGA1, HMGB1, HMGCL, HNRNPA0, HNRNPA1, HNRNPA1L2, HNRNPA2B1, HNRNPA3, HNRNPAB, HNRNPC, HNRNPD, HNRNPF, HNRNPH1, HNRNPH2, HNRNPH3, HNRNPK, HNRNPL, HNRNPM, HNRNPU, HNRNPUL1, HPRT1, HRNR, HSD17B10, HSD17B4, HSD17B8, HSDL1, HSDL2, HSPA5, HSPA8, HSPA9, HSPB1, HSPD1, HSPH1, HUWE1, IBA57, IDH3B, IGF2BP1, IGF2R, ILF2, IMPDH2, IRF2BP2, IRS1, IRS2, ISG20, JUP, KATNIP, KBTBD4, KCTD21, KCTD3, KEAP1, KGD4, KHDRBS1, KHSRP, KIAA1671, KLHL28, KLHL36, KPLCE, KPNA1, KPRP, KRI1, LAMTOR4, LANCL1, LANCL2, LARP1, LARP4, LARP7, LASP1, LBR, LCMT2, LDHA, LDHAL6A, LDHB, LGALS3BP, LIG3, LIMA1, LIMS1, LMNA, LRRC59, LRRC8A, LRWD1, LSM14A, LYAR, LYPLAL1, MAP2, MAPK1, MAPK1IP1L, MAPRE1, MAPRE3, MAT2A, MATR3, MAX, MAZ, MBNL1, MCCC2, MCM3, MCM5, MCM7, MCMBP, MED1, MGMT, MIDEAS, MKI67, MLLT1, MLYCD, MORC2, MPG, MRPS22, MSI2, MTCH1, MTCH2, MTMR1, MYBBP1A, MYCBP2, MYH9, MYO9B, NAGK, NAMPT, NCAPH2, NCBP1, NCCRP1, NCOR1, NDUFA10, NDUFA9, NDUFS1, NDUFS2, NDUFS3, NDUFV1, NEBL, NFU1, NFXL1, NIPSNAP1, NIPSNAP2, NKAP, NLRP2, NMD3, NME1, NME3, NME4, NOC2L, NONO, NOSIP, NPHP3, NPM1, NT5DC2, NUCLEOLIN, NUDT16L1, NUDT21, NUDT6, NUF2, NUFIP2, OBI1, OFD1, OGDH, OGFR, OTUD4, PABPC1, PABPC4, PAICS, PAK4, PALM2AKAP2, PARVA, PCBP1, PCBP2, PCM1, PCMT1, PCNT, PDCD2L, PDE4DIP, PDF, PDHA1, PDK3, PDLIM4, PDLIM7, PDZD2, PECR, PEF1, PELP1, PFKFB2, PFKFB3, PFKL, PFKP, PFN2, PGRMC1, PGRMC2, PHB1, PHB2, PHF6, PI4K2A, PICALM, PIN1, PIP, PIWIL1, PJA1, PKM, PKP2, PKP3, PKP4, PLEC, PLK1, PML, POLDIP3, POTEE, PPFIBP1, PPIA, PPIB, PPIG, PPIL2, PPP1CA, PPP2CA, PPP2CB, PPP2R1A, PPP2R2A, PRDX1, PRDX2, PRDX3, PRDX4, PRDX6, PRKACA, PRKACB, PRKAR1A, PRKAR1B, PRKAR2A, PRKAR2B, PRP4K, PRPF19, PRPF38A, PRPF38B, PRPF40A, PRRC2A, PRRC2B, PRRC2C, PSMC5, PSMG1, PSPC1, PTBP1, PTDSS1, PTDSS2, PTGR3, PTMA, PTOV1, PTPN14, PTPN9, PUF60, PYCR1, QPCT, R3HDM1, RAB11B, RAB14, RAB15, RAC2, RAD51AP2, RAE1, RAF1, RALY, RAN, RANBP2, RAPGEF3, RARS1, RBBP4, RBBP6, RBFOX1, RBM14, RBM15, RBM17, RBM25, RBM26, RBM27, RBM33, RBM39, RBMX, RBMX2, RCC2, RCN2, RECQL, RETREG2, RFC1, RHBDF2, RICTOR, RMC1, RNF185, RNMT, ROBO1, RPA1, RPL10, RPL10A, RPL11, RPL12, RPL13, RPL13A, RPL14, RPL15, RPL17, RPL18, RPL18A, RPL19, RPL21, RPL23, RPL23A, RPL24, RPL26, RPL26L1, RPL27, RPL27A, RPL28, RPL29, RPL3, RPL30, RPL31, RPL32, RPL34, RPL35, RPL35A, RPL37A, RPL4, RPL6, RPL7, RPL7A, RPL8, RPL9, RPLP0, RPLP1, RPN1, RPS10, RPS11, RPS12, RPS13, RPS14, RPS15, RPS15A, RPS16, RPS18, RPS19, RPS2, RPS20, RPS21, RPS23, RPS24, RPS27, RPS27A, RPS3, RPS3A, RPS4X, RPS5, RPS6, RPS7, RPS8, RPS9, RPSA, RSAD1, RSRC2, RTKN, RTRAF, RUVBL2, S100A8, S100A9, SACK1H, SAMHD1, SAV1, SBSN, SCCPDH, SCD, SDHA, SDHB, SEC23A, SEC23B, SEC61B, SERBP1, SERPINB1, SERPINH1, SETX, SF1, SF3A3, SFXN1, SGPL1, SHKBP1, SHMT2, SHROOM3, SIRT1, SIRT5, SKIC2, SKP1, SLC12A6, SLC16A1, SLC16A3, SLC1A5, SLC25A1, SLC25A10, SLC25A11, SLC25A12, SLC25A13, SLC25A3, SLC25A4, SLC25A5, SLC25A6, SLC2A1, SLC2A14, SMAD3, SMARCB1, SMARCC1, SMARCC2, SMARCD2, SMARCE1, SMC4, SMURF1, SNRPB, SNRPB2, SNRPC, SNRPD2, SNRPD3, SNTB1, SNTB2, SNX8, SP100, SPATS2L, SPEN, SPTLC1, SRP14, SRRM1, SRRM2, SRSF1, SRSF11, SRSF2, SRSF3, SRSF6, SRSF7, SSB, SSBP1, SSX2IP, STAU1, STK3, STOML2, STRA6, STT3B, STUB1, SYNCRIP, TAF15, TARDBP, TBL2, TCEA3, TCOF1, TCP1, TEAD2, TECR, TFG, TGM3, THRAP3, TIA1, TJP2, TJP3, TK1, TMCO1, TMEM33, TMPO, TNS4, TOE1, TP53I3, TPX2, TRA2A, TRA2B, TRIM14, TRIM24, TRIM25, TRIM29, TRIM33, TRIM39, TRIM4, TRIP12, TRMT61B, TRPM7, TSLIG2, TSLIG3A, TSLIG3B, TUBA1B, TUBA4A, TUBB, TUBB1, TUBB2A, TUBB4B, TUBG1, TUFM, TXN, U2AF2, UBASH3B, UGDH, ULK3, UPP1, UQCRC2, USP10, USP20, USP39, VAPA, VAPB, VDAC1, VDAC2, VDAC3, VIM, VIRMA, WAC, WBP4, WDR20, WDR26, XRCC6, XRN2, YBX1, YEATS2, YEATS4, YLPM1, YTHDC1, YTHDF3, YWHAB, YWHAE, ZAP70, ZBTB7A, ZC3H13, ZC3H18, ZC3HAV1, ZFP91, ZFPL1, ZNF207, ZNF318, ZNF609, ZNF784

Column: 18_2024_5204_MOESM4_ESM.xlsx-SW620_proteins-GeneSymbol
Genes (570): ABCE1, ACAD8, ACADM, ACADS, ACADVL, ACIN1, ACLY, ACOT9, ACOX3, ACSF3, ACTB, ACTG1, ACTL6A, ACTN1, ACVR1, ADAR, AFF4, AGK, AGL, AHCY, AHNAK, AHSG, AIFM1, AIFM2, AKAP1, AKAP11, AKAP12, AKAP13, AKAP17A, AKAP5, AKAP7, AKAP9, AKT1, ALAS1, ALB, ALDH9A1, ALDOA, AMT, ANXA2, AP1G1, APC, APOBEC3B, APOBEC3C, ARAF, ARG1, ARGLU1, ARHGAP32, ARHGAP33, ARID1A, ASS1, ATAD3A, ATAD3B, ATG3, ATP2A2, ATP5F1B, ATR, ATXN2, ATXN2L, AURKA, B4GALNT1, BAG4, BAIAP2L2, BCKDHA, BCKDK, BCLAF1, BICD2, BLMH, BRAF, BSPRY, BUD13, C1orf35, CAD, CALML5, CAMK2B, CAMK2D, CAMK2G, CAPRIN1, CARM1, CARS1, CASC3, CASP14, CAT, CBR4, CCNC, CCT2, CCT3, CCT4, CCT5, CCT7, CCT8, CDK5RAP2, CDK8, CDKN2AIP, CDSN, CENPA, CEP170, CEP350, CEP43, CEP68, CEP95, CIRSR, CIT, COL18A1, CPEB4, CPNE7, CPOX, CPSF7, CPT1A, CRKL, CRY1, CRYBG3, CRYZ, CSE1L, CSPP1, CSTA, CSTF3, CTNND1, CTPS1, CTSD, CTTN, DAZAP1, DCD, DCXR, DDX1, DDX17, DDX21, DDX24, DDX3X, DDX41, DDX5, DDX51, DDX54, DECR2, DHCR7, DHX15, DHX9, DKC1, DLD, DLG1, DLST, DMD, DMKN, DNAJA2, DNAJB6, DNAJC7, DPF2, DROSHA, DSC1, DSC3, DSG1, DSP, DTNB, DTX2, DTX3L, DYNLL1, DYRK1A, ECHDC1, EEF1A1, EEF1G, EEF2, EHHADH, EIF4A2, ELAVL1, ENO1, EPM2A, EPS8L3, EWSR1, FABP5, FAM111A, FAM120B, FAM133B, FAM168A, FAR1, FARSA, FBXO21, FKBP4, FLG, FLG2, FMNL2, FN3K, FN3KRP, FUBP3, FUS, G3BP2, GAPDH, GATA6, GCDH, GFPT1, GIGYF2, GMDS, GNB1L, GPHN, GRHPR, GSR, H1-10, H1-3, H1-4, H1-5, H2AX, H2BC1, HACL2, HBB, HDAC10, HDAC6, HDGF, HELZ, HGF, HMGA1, HNRNPA0, HNRNPA1, HNRNPA1L2, HNRNPA2B1, HNRNPA3, HNRNPD, HNRNPF, HNRNPH1, HNRNPH2, HNRNPH3, HNRNPK, HNRNPL, HNRNPM, HNRNPR, HNRNPU, HNRNPUL1, HNRNPUL2, HP, HRNR, HSD17B10, HSD17B4, HSD17B8, HSDL2, HSP90AA1, HSP90AB1, HSPA4, HSPA5, HSPA8, HSPA9, HSPB1, HSPD1, HSPH1, IBA57, IDH3B, IGF2BP1, ILF2, ILF3, IMPDH2, IPO5, IRF2BP2, IRS2, IRS4, JMJD1C, JUP, KATNIP, KEAP1, KHDRBS1, KHSRP, KIAA1671, KLHL18, KLHL36, KPLCE, KPRP, LAMB3, LANCL2, LARP1, LARP4, LASP1, LBR, LCMT2, LDHA, LDHAL6A, LDHB, LGALS3BP, LMNB2, LRRC8A, LSM14A, LTF, LUC7L2, LYPLAL1, LYZ, MAGI1, MAN2A1, MAP3K15, MAP3K5, MAP3K6, MAPK1, MAPK10, MAPK8, MAPRE1, MARCKS, MATR3, MCCC2, MCM3, MCM5, MCM7, MIDEAS, MKRN2, MLKL, MLLT1, MLYCD, MON1B, MORC4, MSH5, MTHFD1, MTHFD1L, MTMR1, MTMR3, MVP, MYBBP1A, MYCBP2, MYD88, MYH9, MYO9B, NAGK, NAV2, NCBP1, NCCRP1, NCKAP1, NIPBL, NIPSNAP1, NIPSNAP2, NKAP, NMD3, NME1, NME3, NME4, NME7, NOC2L, NOLC1, NONO, NPM1, NT5DC2, NUCLEOLIN, NUDC, NUDT16L1, NUFIP2, NUP155, OBI1, OGDH, OGFR, OPA1, PABPC1, PABPC4, PAK4, PALLD, PALM2AKAP2, PAPSS1, PARP9, PARS2, PCBP1, PCBP3, PCM1, PDCD2L, PDCD6IP, PDE4DIP, PDIA3, PECR, PEF1, PELO, PELP1, PFKFB2, PFKFB3, PFKL, PFKP, PHB2, PHF6, PHKB, PIGR, PKM, PKP1, PKP2, PKP3, PKP4, PLEC, PLEKHA7, PLG, PLS3, PML, POF1B, PPAN, PPIG, PPIL2, PPP1CA, PPP2R1A, PPP2R2A, PRDX1, PRDX2, PRKACA, PRKACB, PRKAR1A, PRKAR1B, PRKAR2A, PRKAR2B, PRKG1, PRP4K, PRPF38A, PRPF38B, PRPF40A, PRR4, PRRC2A, PRRC2B, PRRC2C, PTBP3, PTGR3, PUF60, PYGB, R3HDM1, RAF1, RANBP2, RANGAP1, RASAL1, RBBP6, RBM14, RBM17, RBM25, RBM26, RBM39, RBMX, RBMX2, RCC2, RHBDF2, RNMT, RPA1, RPL11, RPL14, RPL15, RPL23, RPL29, RPL3, RPL4, RPL6, RPL8, RPLP0, RPN1, RPS15, RPS18, RPS2, RPS20, RPS21, RPS27A, RPS29, RPS3, RPS3A, RPS4X, RPS5, RPSA, RSAD1, RSRC2, RTKN, RTRAF, S100A8, SACK1H, SBSN, SCAF8, SDHA, SDHB, SEC23A, SEC23B, SEC24A, SEC24B, SEC24C, SERBP1, SERPINB12, SF1, SF3A1, SF3A2, SF3A3, SF3B1, SF3B2, SF3B3, SFPQ, SHKBP1, SHMT2, SIRT5, SLC16A1, SLC25A12, SLC25A3, SLC25A5, SMAP1, SMARCA4, SMARCB1, SMARCC1, SMARCC2, SMARCD2, SMARCE1, SNRPB2, SNTB1, SNTB2, SPRR1B, SPRR2G, SREK1IP1, SRP68, SRRM1, SRRM2, SRSF1, SRSF11, SRSF2, SRSF4, SRSF8, SSB, SUMO1, TAF15, TARBP1, TATDN2, TCF20, TCHP, TCOF1, TFG, TGM3, TGS1, THRAP3, TK1, TKT, TNK1, TNKS, TNS3, TNS4, TOE1, TP53I3, TPI1, TPM3, TRA2A, TRIM14, TRIM24, TRIM28, TRIM29, TRIM33, TRIM5, TRPM7, TSLIG2, TSLIG3A, TSLIG3B, TUBA1A, TUBA4A, TUBB, TUBB4B, TUBG1, TUBGCP2, TUBGCP3, TUFM, TXN, TYK2, U2AF2, UBA1, UBAP2, ULK3, UPP1, UQCRC2, USP39, UTRN, VAPA, VAPB, VCP, VIM, VPS11, WBP4, WDR33, WIPF1, XRCC5, XRN2, YBX1, YLPM1, YTHDF3, YWHAE, ZC3H13, ZC3H18, ZC3HAV1L, ZNF287, ZNF609, ZNF638, ZSWIM8

Column: 18_2024_5204_MOESM4_ESM.xlsx-SW480_SPCs-GeneSymbol
Genes (788): AAAS, AASDHPPT, ABCD3, ABCE1, ABCF1, ABLIM1, ACAD11, ACAD8, ACAD9, ACADM, ACADS, ACADSB, ACADVL, ACIN1, ACLY, ACOT4, ACOT9, ACOX2, ACOX3, ACSF3, ACSL4, ACTB, ACTL6A, ACVR1, ACYP2, ADD3, ADRM1, ADSL, AFF1, AFF4, AGL, AHCY, AHNAK, AHSG, AIFM2, AIMP2, AKAP1, AKAP11, AKAP12, AKAP13, AKAP17A, AKAP5, AKAP7, AKAP9, AKR7A2, ALAS1, ALB, ALYREF, ANKIB1, ANLN, ANTXR2, ANXA2, APC, APOBEC3B, APOBEC3C, APOBEC3D, APOBEC3G, APRT, ARF3, ARF4, ARGLU1, ARHGAP32, ARK2N, ASS1, ATAD3A, ATAD3B, ATP5F1A, ATP5F1B, ATP5F1C, ATR, ATRIP, ATRX, ATXN2, ATXN2L, AURKA, AURKB, AXIN2, AZGP1, B4GALNT1, BAG2, BAG4, BAIAP2L1, BBX, BCAP31, BCKDHA, BCKDK, BCLAF1, BDH2, BLMH, BRAF, BSPRY, BUB3, BUD13, C11orf58, C1QBP, C1orf35, C6orf132, C8orf82, C9orf78, CAD, CAMK2A, CAMK2B, CAMK2D, CAMK2G, CARM1, CASC3, CASP14, CAT, CBR4, CCDC120, CCDC137, CCDC138, CCDC87, CCDC88A, CCNC, CCNL1, CD2AP, CDC20, CDC42, CDK13, CDK3, CDK5RAP2, CDK8, CDK9, CDKN2AIP, CENPA, CEP170, CEP250, CEP350, CEP43, CEP68, CHAMP1, CHCHD3, CHD4, CIRSR, CIT, CKMT2, CMAS, CMC1, CNOT12, CNP, CORO2A, CPOX, CPSF6, CPSF7, CPT1A, CRKL, CROCC, CRY1, CRYBG3, CRYZ, CSNK1A1, CSNK1D, CSPP1, CSRP1, CSRP2, CSTA, CSTB, CSTF1, CSTF3, CTBP2, CTNNA1, CTU1, DAB2IP, DARS1, DARS2, DAZAP1, DBN1, DCAF7, DCD, DCXR, DDB2, DDX1, DDX17, DDX21, DDX24, DDX39B, DDX3X, DDX41, DDX47, DDX5, DDX54, DDX6, DECR2, DEK, DHCR24, DHRS4, DHX16, DKC1, DLD, DLST, DNAJA1, DNAJA2, DNAJB6, DNAJC10, DNAJC11, DOCK9, DPF2, DPM1, DSC1, DSG1, DSP, DSTN, DTNB, DTX2, DUSP14, DUT, DYNC1LI1, DYNLL1, DYRK1A, ECHDC1, EEF1A1, EEF1B2, EEF1G, EFNB1, EHHADH, EIF2S1, EIF2S2, EIF2S3, EIF4A1, EIF4ENIF1, EIF4G1, EIF5B, ELAVL1, ELP3, EMD, ENO1, EP400, EPM2A, EPS8L3, ERCC5, ERI3, ETHE1, EXOSC4, FAM133B, FAM168A, FARSA, FKBP8, FLCN, FLG, FLG2, FN3K, FN3KRP, FUBP3, FUS, FXR2, G3BP1, G3BP2, GALC, GAPDH, GCDH, GFPT1, GIGYF2, GLUL, GMPS, GNAS, GNB1L, GNB2, GRB2, GRHPR, GSDMA, GSK3A, GSK3B, GSR, GSTP1, GTPBP6, H1-0, H1-10, H1-4, H1-5, HACL2, HADHB, HDAC10, HDGF, HELZ2, HERC2, HINT1, HMGB1, HMGCL, HNRNPA0, HNRNPA1, HNRNPA1L2, HNRNPA2B1, HNRNPA3, HNRNPAB, HNRNPC, HNRNPD, HNRNPF, HNRNPH1, HNRNPH2, HNRNPH3, HNRNPK, HNRNPL, HNRNPM, HNRNPU, HNRNPUL1, HPRT1, HRNR, HSD17B10, HSD17B4, HSD17B8, HSDL1, HSDL2, HSPA5, HSPA8, HSPA9, HSPB1, HSPD1, HSPH1, HUWE1, IBA57, IDH3B, IGF2BP1, IGF2R, ILF2, IMPDH2, IRF2BP2, IRS1, IRS2, ISG20, JUP, KATNIP, KBTBD4, KCTD21, KCTD3, KEAP1, KGD4, KHDRBS1, KHSRP, KIAA1671, KLHL28, KLHL36, KPLCE, KPNA1, KPRP, KRI1, LANCL1, LANCL2, LARP1, LARP4, LARP7, LASP1, LBR, LCMT2, LDHA, LDHAL6A, LDHB, LGALS3BP, LIG3, LIMA1, LIMS1, LMNA, LRRC59, LRRC8A, LRWD1, LSM14A, LYAR, LYPLAL1, MAP2, MAPK1, MAPK1IP1L, MAPRE1, MAPRE3, MAT2A, MATR3, MAX, MAZ, MBNL1, MCCC2, MCM3, MCM5, MCM7, MCMBP, MED1, MGMT, MIDEAS, MKI67, MLLT1, MLYCD, MORC2, MPG, MRPS22, MSI2, MTCH1, MTCH2, MTMR1, MYBBP1A, MYCBP2, MYH9, MYO9B, NAGK, NAMPT, NCAPH2, NCBP1, NCCRP1, NCOR1, NDUFA10, NDUFA9, NDUFS1, NDUFS2, NDUFS3, NDUFV1, NEBL, NFU1, NFXL1, NIPSNAP1, NIPSNAP2, NKAP, NLRP2, NMD3, NME1, NME3, NME4, NOC2L, NONO, NOSIP, NPHP3, NPM1, NT5DC2, NUCLEOLIN, NUDT16L1, NUDT21, NUDT6, NUF2, NUFIP2, OBI1, OFD1, OGDH, OGFR, OTUD4, PABPC1, PABPC4, PAICS, PAK4, PALM2AKAP2, PARVA, PCBP1, PCBP2, PCM1, PCMT1, PCNT, PDCD2L, PDE4DIP, PDF, PDHA1, PDK3, PDLIM4, PDLIM7, PDZD2, PECR, PEF1, PELP1, PFKFB2, PFKFB3, PFKL, PFKP, PFN2, PGRMC1, PGRMC2, PHB1, PHB2, PHF6, PI4K2A, PICALM, PIN1, PIP, PIWIL1, PJA1, PKM, PKP2, PKP3, PKP4, PLEC, PLK1, PML, POLDIP3, POTEE, PPFIBP1, PPIA, PPIB, PPIG, PPIL2, PPP2CA, PPP2CB, PPP2R1A, PPP2R2A, PRDX1, PRDX2, PRDX3, PRDX4, PRDX6, PRKACA, PRKACB, PRKAR1A, PRKAR1B, PRKAR2A, PRKAR2B, PRP4K, PRPF19, PRPF38A, PRPF38B, PRPF40A, PRRC2A, PRRC2B, PRRC2C, PSMC5, PSMG1, PSPC1, PTBP1, PTDSS1, PTDSS2, PTGR3, PTMA, PTOV1, PTPN14, PTPN9, PUF60, PYCR1, QPCT, R3HDM1, RAB11B, RAB14, RAB15, RAD51AP2, RAE1, RALY, RAN, RANBP2, RAPGEF3, RARS1, RBBP4, RBBP6, RBFOX1, RBM14, RBM15, RBM17, RBM25, RBM26, RBM27, RBM33, RBM39, RBMX, RBMX2, RCC2, RCN2, RECQL, RETREG2, RFC1, RHBDF2, RICTOR, RMC1, RNF185, RNMT, ROBO1, RPA1, RPL10, RPL10A, RPL11, RPL12, RPL13, RPL13A, RPL14, RPL15, RPL17, RPL18, RPL18A, RPL19, RPL21, RPL23, RPL23A, RPL24, RPL26, RPL26L1, RPL27, RPL27A, RPL28, RPL29, RPL3, RPL30, RPL31, RPL32, RPL34, RPL35, RPL35A, RPL37A, RPL4, RPL6, RPL7, RPL7A, RPL8, RPL9, RPLP0, RPLP1, RPN1, RPS10, RPS11, RPS12, RPS13, RPS14, RPS15, RPS15A, RPS16, RPS18, RPS19, RPS2, RPS20, RPS21, RPS23, RPS24, RPS27A, RPS3, RPS3A, RPS4X, RPS5, RPS6, RPS7, RPS8, RPS9, RPSA, RSAD1, RSRC2, RTKN, RTRAF, RUVBL2, S100A8, S100A9, SACK1H, SAMHD1, SAV1, SBSN, SCCPDH, SCD, SDHA, SDHB, SEC23A, SEC23B, SEC61B, SERBP1, SERPINB1, SERPINH1, SETX, SF1, SF3A3, SFXN1, SGPL1, SHKBP1, SHMT2, SHROOM3, SIRT1, SIRT5, SKIC2, SKP1, SLC12A6, SLC16A1, SLC16A3, SLC1A5, SLC25A1, SLC25A10, SLC25A11, SLC25A12, SLC25A13, SLC25A3, SLC25A4, SLC25A5, SLC25A6, SLC2A1, SLC2A14, SMAD3, SMARCB1, SMARCC1, SMARCC2, SMARCD2, SMARCE1, SMC4, SMURF1, SNRPB, SNRPB2, SNRPC, SNRPD2, SNRPD3, SNTB1, SNTB2, SNX8, SPATS2L, SPEN, SPTLC1, SRP14, SRRM1, SRRM2, SRSF1, SRSF11, SRSF2, SRSF3, SRSF6, SRSF7, SSB, SSBP1, SSX2IP, STAU1, STK3, STOML2, STRA6, STT3B, STUB1, SYNCRIP, TAF15, TARDBP, TBL2, TCEA3, TCOF1, TCP1, TEAD2, TECR, TFG, TGM3, THRAP3, TIA1, TJP2, TJP3, TK1, TMCO1, TMEM33, TMPO, TNS4, TOE1, TP53I3, TPX2, TRA2A, TRA2B, TRIM14, TRIM24, TRIM25, TRIM29, TRIM33, TRIM39, TRIM4, TRIP12, TRMT61B, TRPM7, TSLIG2, TSLIG3A, TSLIG3B, TUBA4A, TUBB, TUBB4B, TUBG1, TUFM, TXN, U2AF2, UBASH3B, UGDH, ULK3, UPP1, UQCRC2, USP10, USP20, USP39, VAPA, VAPB, VDAC1, VDAC2, VDAC3, VIM, VIRMA, WAC, WBP4, WDR20, WDR26, XRCC6, XRN2, YBX1, YEATS2, YEATS4, YLPM1, YTHDC1, YTHDF3, YWHAE, ZAP70, ZBTB7A, ZC3H13, ZC3H18, ZC3HAV1, ZFP91, ZFPL1, ZNF207, ZNF318, ZNF609, ZNF784

Column: 18_2024_5204_MOESM4_ESM.xlsx-SW620_SPCs-GeneSymbol
Genes (551): ABCE1, ACAD8, ACADM, ACADS, ACADVL, ACIN1, ACLY, ACOT9, ACOX3, ACSF3, ACTB, ACTG1, ACTL6A, ACTN1, ACVR1, ADAR, AFF4, AGK, AGL, AHCY, AHNAK, AHSG, AIFM1, AIFM2, AKAP1, AKAP11, AKAP12, AKAP13, AKAP17A, AKAP5, AKAP7, AKAP9, AKT1, ALAS1, ALB, ALDH9A1, ALDOA, AMT, ANXA2, AP1G1, APC, APOBEC3B, APOBEC3C, ARAF, ARG1, ARGLU1, ARHGAP32, ARHGAP33, ARID1A, ASS1, ATAD3A, ATAD3B, ATG3, ATP2A2, ATP5F1B, ATR, ATXN2, ATXN2L, AURKA, B4GALNT1, BAG4, BAIAP2L2, BCKDHA, BCKDK, BCLAF1, BICD2, BLMH, BRAF, BSPRY, BUD13, C1orf35, CAD, CALML5, CAMK2D, CAMK2G, CAPRIN1, CARM1, CARS1, CASC3, CASP14, CAT, CBR4, CCNC, CCT2, CCT3, CCT4, CCT5, CCT7, CCT8, CDK5RAP2, CDK8, CDKN2AIP, CDSN, CENPA, CEP170, CEP350, CEP43, CEP68, CEP95, CIRSR, CIT, CPEB4, CPNE7, CPOX, CPSF7, CPT1A, CRKL, CRY1, CRYBG3, CRYZ, CSE1L, CSPP1, CSTA, CSTF3, CTNND1, CTPS1, CTSD, CTTN, DAZAP1, DCD, DCXR, DDX1, DDX17, DDX21, DDX24, DDX3X, DDX41, DDX5, DDX51, DDX54, DECR2, DHCR7, DHX15, DHX9, DKC1, DLD, DLG1, DLST, DMKN, DNAJA2, DNAJB6, DNAJC7, DPF2, DROSHA, DSC1, DSC3, DSG1, DSP, DTNB, DTX2, DTX3L, DYNLL1, DYRK1A, ECHDC1, EEF1A1, EEF1G, EEF2, EHHADH, ELAVL1, ENO1, EPM2A, EPS8L3, EWSR1, FABP5, FAM111A, FAM120B, FAM133B, FAM168A, FAR1, FARSA, FBXO21, FKBP4, FLG, FLG2, FMNL2, FN3K, FN3KRP, FUBP3, FUS, G3BP2, GAPDH, GCDH, GFPT1, GIGYF2, GMDS, GNB1L, GPHN, GRHPR, GSR, H1-10, H1-4, H1-5, HACL2, HBB, HDAC10, HDAC6, HDGF, HELZ, HGF, HMGA1, HNRNPA0, HNRNPA1, HNRNPA1L2, HNRNPA2B1, HNRNPA3, HNRNPD, HNRNPF, HNRNPH1, HNRNPH2, HNRNPH3, HNRNPK, HNRNPL, HNRNPM, HNRNPU, HNRNPUL1, HNRNPUL2, HP, HRNR, HSD17B10, HSD17B4, HSD17B8, HSDL2, HSP90AA1, HSP90AB1, HSPA4, HSPA5, HSPA8, HSPA9, HSPB1, HSPD1, HSPH1, IBA57, IDH3B, IGF2BP1, ILF3, IMPDH2, IPO5, IRF2BP2, IRS2, IRS4, JMJD1C, JUP, KATNIP, KEAP1, KHDRBS1, KHSRP, KIAA1671, KLHL18, KLHL36, KPLCE, KPRP, LAMB3, LANCL2, LARP1, LARP4, LASP1, LBR, LCMT2, LDHA, LDHAL6A, LDHB, LGALS3BP, LRRC8A, LSM14A, LTF, LUC7L2, LYPLAL1, LYZ, MAGI1, MAN2A1, MAP3K15, MAP3K5, MAP3K6, MAPK1, MAPK10, MAPK8, MAPRE1, MARCKS, MATR3, MCCC2, MCM3, MCM5, MCM7, MIDEAS, MKRN2, MLKL, MLLT1, MLYCD, MON1B, MORC4, MSH5, MTHFD1, MTHFD1L, MTMR1, MTMR3, MVP, MYBBP1A, MYCBP2, MYD88, MYH9, MYO9B, NAGK, NAV2, NCBP1, NCCRP1, NCKAP1, NIPBL, NIPSNAP1, NIPSNAP2, NKAP, NMD3, NME1, NME3, NME4, NME7, NOC2L, NOLC1, NONO, NPM1, NT5DC2, NUCLEOLIN, NUDC, NUDT16L1, NUFIP2, NUP155, OBI1, OGDH, OGFR, OPA1, PABPC1, PABPC4, PAK4, PALLD, PALM2AKAP2, PAPSS1, PARP9, PARS2, PCBP1, PCM1, PDCD2L, PDCD6IP, PDE4DIP, PDIA3, PECR, PEF1, PELO, PELP1, PFKFB2, PFKFB3, PFKL, PFKP, PHB2, PHF6, PHKB, PIGR, PKM, PKP1, PKP2, PKP3, PKP4, PLEC, PLEKHA7, PLG, PLS3, PML, POF1B, PPAN, PPIG, PPIL2, PPP2R1A, PPP2R2A, PRDX1, PRDX2, PRKACA, PRKACB, PRKAR1A, PRKAR1B, PRKAR2A, PRKAR2B, PRKG1, PRP4K, PRPF38A, PRPF38B, PRPF40A, PRR4, PRRC2A, PRRC2B, PRRC2C, PTGR3, PUF60, PYGB, R3HDM1, RAF1, RANBP2, RANGAP1, RASAL1, RBBP6, RBM14, RBM17, RBM25, RBM26, RBM39, RBMX, RBMX2, RCC2, RHBDF2, RNMT, RPA1, RPL11, RPL14, RPL15, RPL23, RPL29, RPL3, RPL4, RPL6, RPL8, RPLP0, RPN1, RPS15, RPS18, RPS2, RPS20, RPS21, RPS27A, RPS29, RPS3, RPS3A, RPS4X, RPS5, RPSA, RSAD1, RSRC2, RTKN, RTRAF, S100A8, SACK1H, SBSN, SCAF8, SDHA, SDHB, SEC23A, SEC23B, SEC24A, SEC24B, SEC24C, SERBP1, SERPINB12, SF1, SF3A1, SF3A2, SF3A3, SF3B1, SF3B2, SF3B3, SFPQ, SHKBP1, SHMT2, SIRT5, SLC16A1, SLC25A3, SLC25A5, SMAP1, SMARCA4, SMARCB1, SMARCC1, SMARCC2, SMARCD2, SMARCE1, SNRPB2, SNTB1, SNTB2, SPRR1B, SPRR2G, SREK1IP1, SRP68, SRRM1, SRRM2, SRSF1, SRSF11, SRSF2, SRSF4, SRSF8, SSB, SUMO1, TAF15, TARBP1, TATDN2, TCF20, TCHP, TCOF1, TFG, TGM3, TGS1, THRAP3, TK1, TKT, TNK1, TNKS, TNS3, TNS4, TOE1, TP53I3, TPI1, TRA2A, TRIM14, TRIM24, TRIM28, TRIM29, TRIM33, TRIM5, TRPM7, TSLIG2, TSLIG3A, TSLIG3B, TUBA4A, TUBB, TUBB4B, TUBG1, TUBGCP2, TUBGCP3, TUFM, TXN, TYK2, U2AF2, UBA1, UBAP2, ULK3, UPP1, UQCRC2, USP39, VAPA, VAPB, VCP, VIM, VPS11, WBP4, WDR33, WIPF1, XRCC5, XRN2, YBX1, YLPM1, YTHDF3, ZC3H13, ZC3H18, ZC3HAV1L, ZNF287, ZNF609, ZNF638, ZSWIM8
